Source: Rummagene, which extracts columns of genes from supplementary tables. Genes are given as human symbols even where the study used another organism, and not in the table's order.

Genes (19): TFAM ATP2A2 OPA1 MFN2 TNNI3 PYGM HPRT1 ACTC1 MFN1 VEGFA CKMT2 SOD2 CS TERF1 TERF2 FIS1 SLC8A1 PLN TBP
Column: fphys-09-00242.nxml--Gene_target
Caption: obtained for the housekeeping genes TATA-binding protein (TBP), hypoxanthine guanine phosphoribosyl transferase (HPRT) and **1**  Primer pairs for real-time RT-qPCR analysis18SACTC1ATP5bCKMT2COL ICOL IIICPT1βCSDLP1ERRαFIS1PYGMHPRTLCADMCADMFN1MFN2mTORNCX1OPA1OPA2PGC-1α Ex3-5PGC-1βPLNPPARαSERCA2SOD2TBPTERF1TERF2TFAMTNNI3VEGFα-MHCβ-MHC

Paper: PMC5871735
